Paper: PMC11020015
Gene lists read by software from the paper's tables and supplementary files (Rummagene). Names were converted to human gene symbols, whatever the organism studied; row order is not kept.

Column: hcg-17-e004370-s001.pdf-12-Unnamed_0
Genes (13): BRAF FBN1 GAA GLA KCNH2 KCNQ1 LDLR LMNA MYH7 PTPN11 RYR2 SCN5A SLC22A5

Column: hcg-17-e004370-s001.pdf-13-Unnamed_0
Genes (15): AGL ALMS1 COL1A1 DMD DSP FBN1 GAA GLA KCNH2 KCNQ1 LDLR MYBPC3 PKP2 SCN5A TTN

Column: hcg-17-e004370-s002.csv--GENE
Genes (80): ABCC9 ACTA2 ACTC1 AGL ALMS1 APOB BAG3 BRAF CACNA1C CASQ2 CAV3 COL1A1 COL1A2 COL3A1 COL5A1 DES DMD DSC2 DSG2 DSP ELN EMD FBN1 FHL1 FKRP FKTN FLNA FLNC GAA GLA HRAS KCNH2 KCNJ2 KCNQ1 KRAS LAMP2 LDLR LMNA LOXHD1 MAP2K1 MAP2K2 MYBPC3 MYH11 MYH7 MYL2 MYL3 MYO6 NKX2-5 NRAS PKP2 PLOD1 PPA2 PRKAG2 PRKAR1A PSEN1 PSEN2 PTPN11 RAF1 RIT1 RYR2 SCN1B SCN5A SGCG SKI SLC22A5 SLC2A10 SMAD3 SMAD4 TBX5 TGFB2 TGFB3 TGFBR1 TGFBR2 TNNI3 TNNT2 TPM1 TRDN TTN TTR ZNF469
